Paper: PMC10031244
Source: Rummagene, which extracts columns of genes from supplementary tables. Genes are given as human symbols even where the study used another organism, and not in the table's order.

Column: PHY2-11-e15629.nxml--Target
Caption: reaction (RT‐PCR), SM tissue was used to isolate RNA by TRIzol™ Reagent (ThermoFisher; cat# **1**)  Mouse‐specific primers used for the studyAKTBAXBCL2Caspase‐3GAPDHPTEN
Genes (5): AKT1 BAX BCL2 GAPDH PTEN
